Gene lists read by software from the paper's tables and supplementary files (Rummagene). Names were converted to human gene symbols, whatever the organism studied; row order is not kept.

Genes (6): GAPDH, IL10, IL6, MMP3, MMP8, MMP9
Column: 1742-2094-11-116.nxml--Species
Caption: To monitor gene transcript levels, BV2 cells (7.5 × **1**)  Primers used in reverse-transcription polymerase chain reaction (RT-PCR) reactionsMouseiNOSIL-1βIL-6IL-10MMP-3MMP-8MMP-9TIMP-2GAPDHRat

Paper: PMC4091675
